Source: Rummagene, which extracts columns of genes from supplementary tables. Genes are given as human symbols even where the study used another organism, and not in the table's order.

Genes (46): ABL1 ABL2 ACVR1 ACVR1B ADORA2A AKT1 AKT2 AKT3 ALOX12B AMER1 APC AR ARAF ARFRP1 ARID1A ARID1B ARID2 ARID5B ASXL1 ASXL2 ATM ATR ATRX AURKA AURKB AXIN1 AXIN2 B2M BAP1 BARD1 BBC3 BCL2 BCL2L1 BCL2L11 BCL2L2 BCL6 BCOR BCORL1 BCR BIRC2 BLM BMPR1A BRD4 BRIP1 BTG1 BTG2
Column: ccr-22-2538_supplementary_tables_s1-s15_suppts1-ts15.xlsx-ST2-Supplementary_Table_2_PGDx_elio_tissue_complete_gene_panel
Caption: The Supplementary Tables file consists of Supplementary Tables 1 to 15 belonging to the manuscript "Metastatic colorectal cancer treatment response evaluation by ultra-deep sequencing of cell-free DNA and matched white blood cells"  Click here for additional data file

Genes (44): BTK BUB1B CALR CARD11 CASP8 CBFB CBL CD22 CD276 CD70 CD79A CD79B CDC73 CDH1 CDK12 CDK6 CDK8 CDKN1A CDKN1B CDKN1C CDKN2A CDKN2B CDKN2C CEBPA CHD2 CHD4 CHEK1 CHEK2 CIC CREBBP CRKL CSF1 CSF1R CSF2 CSF3 CSF3R CTCF CTLA4 CTNNA1 CTNNB1 CUL3 CUL4A CXCR2 CXCR4
Column: ccr-22-2538_supplementary_tables_s1-s15_suppts1-ts15.xlsx-ST2-Unnamed_1

Genes (46): ABRAXAS1 CYLD CYP17A1 DAXX DCUN1D1 DDB2 DDR1 DDR2 DICER1 DIS3 DNMT1 DNMT3A DNMT3B DOT1L E2F3 EED EGFL7 EIF1AX EP300 EPAS1 EPCAM EPHA2 EPHA3 EPHA5 EPHA7 EPHB1 EPHB4 ERBB3 ERBB4 ERCC1 ERCC2 ERCC3 ERCC4 ERCC5 ERCC6 ERCC8 ERG ERRFI1 ESR1 ETV1 ETV5 EXT1 EXT2 EZH2 FANCA TENT5C
Column: ccr-22-2538_supplementary_tables_s1-s15_suppts1-ts15.xlsx-ST2-Unnamed_2

Genes (47): ADGRA2 FANCB FANCC FANCD2 FANCE FANCF FANCG FANCI FANCL FANCM FAS FAT1 FBXW7 FGF10 FGF12 FGF14 FGF19 FGF23 FGF3 FGF4 FGF6 FH FLCN FLT1 FLT3 FLT4 FOXA1 FOXL2 FOXP1 FRS2 FUBP1 GABRA6 GATA1 GATA2 GATA3 GATA4 GATA6 GID4 GLI1 GNA11 GNA13 GNAQ GNAS GPC3 GREM1 GRIN2A GRM3
Column: ccr-22-2538_supplementary_tables_s1-s15_suppts1-ts15.xlsx-ST2-Unnamed_3

Genes (49): GSK3B H1-2 H2BC5 H3-3A H3-3B H3-5 H3C2 HDAC1 HDAC2 HDAC6 HGF HNF1A HRAS HSD3B1 HSP90AA1 HSP90AB1 ICOSLG ID3 IDH1 IDH2 IFNGR1 IGF1 IGF1R IGF2 IGF2R IKBKE IKZF1 IL10 IL7R INHBA INPP4A INPP4B INSR IRF2 IRF4 IRS1 IRS2 JAK1 JAK2 JAK3 JUN KAT6A KDM5A KDM5C KDM6A KEAP1 KEL KLF4 KLHL6
Column: ccr-22-2538_supplementary_tables_s1-s15_suppts1-ts15.xlsx-ST2-Unnamed_4

Genes (45): KMT2A KMT2C KMT2D KRAS LATS1 LATS2 LMO1 LRP1B LTK LYN LZTR1 MAF MAGI2 MAML1 MAP2K1 MAP2K2 MAP2K4 MAP3K1 MAP3K13 MAPK1 MAX MCL1 MDC1 MDM4 MED12 MEF2B MEN1 MERTK MITF MKNK1 MLH3 MPL MRE11 MSH3 MSH6 MST1R MTAP MTOR MUTYH MYB MYCL MYD88 MYOD1 NBN NCOA3
Column: ccr-22-2538_supplementary_tables_s1-s15_suppts1-ts15.xlsx-ST2-Unnamed_5

Genes (41): NCOR1 NF1 NF2 NFE2L2 NFKBIA NKX2-1 NKX3-1 NOTCH1 NOTCH2 NOTCH3 NOTCH4 NPM1 NRAS NSD1 NT5C2 NUP93 NUTM1 PAK1 PAK3 PAK5 PARP1 PARP2 PARP3 PAX5 PBRM1 PDCD1 PDCD1LG2 PDK1 PDPK1 PHOX2B PIK3C2B PIK3C2G PIK3C3 PIK3CD PIK3CG PIK3R2 PIK3R3 PIM1 PLCG2 PLK2 PRKN
Column: ccr-22-2538_supplementary_tables_s1-s15_suppts1-ts15.xlsx-ST2-Unnamed_6

Genes (49): COP1 PMAIP1 PMS1 PMS2 PNRC1 POLD1 POLE POLH POT1 PPARG PPP2R1A PPP2R2A PRDM1 PREX2 PRKAR1A PRKCI PRKDC PRSS1 PRSS8 PTCH1 PTEN PTK2 PTPN11 PTPRD PTPRO PTPRS PTPRT QKI RAC1 RAD21 RAD50 RAD51 RAD51B RAD51C RAD51D RAD52 RAD54B RAD54L RANBP2 RARA RASA1 RB1 RBM10 RECQL4 REL RHOA RICTOR RIT1 RNF43
Column: ccr-22-2538_supplementary_tables_s1-s15_suppts1-ts15.xlsx-ST2-Unnamed_7

Genes (49): RPA1 RPS6KA4 RPS6KB2 RPTOR RUNX1 RUNX1T1 RYBP SBDS SDHA SDHAF2 SDHB SDHC SDHD SETD2 SF3B1 SGK1 SH2D1A SHQ1 SLIT2 SLX4 SMAD2 SMAD3 SMAD4 SMARCA4 SMARCB1 SMARCD1 SMO SNCAIP SOCS1 SOX10 SOX17 SOX2 SOX9 SPEN SPOP SPTA1 SRC STAG2 STAT3 STAT4 STK11 STK40 SUFU SUZ12 SYK TAF1 TBX3 TEK TERT
Column: ccr-22-2538_supplementary_tables_s1-s15_suppts1-ts15.xlsx-ST2-Unnamed_8

Genes (45): CCN6 NSD2 NSD3 TET1 TET2 TGFBR1 TGFBR2 TIPARP TLR4 TLR7 TLR8 TLR9 TMEM127 TNFAIP3 TNFRSF14 TOP1 TOP2A TP53 TP53BP1 TP63 TRAF7 TSC1 TSC2 TSHR TYRO3 U2AF1 VEGFA VHL VTCN1 WAS WEE1 WRN WT1 XIAP XPA XPC XPO1 XRCC1 XRCC2 XRCC3 YAP1 YES1 ZBTB2 ZNF217 ZNF703
Column: ccr-22-2538_supplementary_tables_s1-s15_suppts1-ts15.xlsx-ST2-Unnamed_9

Genes (7): AKT1 ALK APC ARID1A ATM BRAF BRCA1
Column: ccr-22-2538_supplementary_tables_s1-s15_suppts1-ts15.xlsx-ST4-Supplementary_Table_4_PGDx_elio_plasma_resolve_gene_panel

Genes (7): BRCA2 BRIP1 CCND1 CD274 CDH1 CSF1R EGFR
Column: ccr-22-2538_supplementary_tables_s1-s15_suppts1-ts15.xlsx-ST4-Unnamed_1

Genes (7): ERBB2 EZH2 FGFR1 FGFR2 HRAS KIT KRAS
Column: ccr-22-2538_supplementary_tables_s1-s15_suppts1-ts15.xlsx-ST4-Unnamed_2

Genes (7): MET MYC NRAS NTRK1 PDGFRA PIK3CA POLD1
Column: ccr-22-2538_supplementary_tables_s1-s15_suppts1-ts15.xlsx-ST4-Unnamed_3

Genes (5): POLE RAF1 RET ROS1 TP53
Column: ccr-22-2538_supplementary_tables_s1-s15_suppts1-ts15.xlsx-ST4-Unnamed_4

Genes (23): AKT1 ALK APC ATM BRAF BRCA1 BRCA2 CCND1 CD274 EGFR ERBB2 FGFR1 FGFR2 KIT KRAS MET MYC NRAS PIK3CA POLD1 RET ROS1 TP53
Column: ccr-22-2538_supplementary_tables_s1-s15_suppts1-ts15.xlsx-ST7-Unnamed_3

Genes (16): APC ARID1A ATM BRAF BRCA1 BRCA2 CDH1 KRAS MET NRAS PDGFRA POLD1 POLE RET ROS1 TP53
Column: ccr-22-2538_supplementary_tables_s1-s15_suppts1-ts15.xlsx-ST9-Unnamed_2

Genes (152): ABL2 ADGRA2 AMER1 APC AR ARFRP1 ARID1B ASXL1 ATM ATRX AURKB AXIN2 AXL BCOR BCORL1 BCR BRAF BRCA1 BRCA2 BRD4 BUB1B CBL CD276 CDH1 CDK12 CHD2 CHD4 CIC CREBBP CSF2 CSF3R CTCF CTNNA1 DCUN1D1 DICER1 DIS3 DOT1L EMSY EP300 EPHA2 EPHA3 EPHA7 ERBB3 ERCC5 EXT2 FANCA FANCM FAT1 FBXW7 FLT3 GATA4 GLI1 GNAQ GRM3 HDAC1 IGF1R IKZF1 IL7R INSR IRF2 IRS1 IRS2 JAK3 JUN KAT6A KDM6A KDR KIT KLF4 KMT2C KRAS LRP1B MAP3K1 MLH3 MRE11 MSH2 MSH3 MST1R MTOR MUTYH MYC NF1 NF2 NKX2-1 NOTCH1 NOTCH2 NOTCH3 NOTCH4 NTRK2 NTRK3 NUTM1 PAK3 PALB2 PARP3 PDGFRB PIK3C2B PIK3CA PIK3CG PIK3R2 PLK2 PMS2 PNRC1 POLE PREX2 PRKDC PRSS1 PTCH1 PTPN11 PTPRD PTPRO PTPRS RAC1 RAD54L RANBP2 RB1 RBM10 RET RNF43 RPTOR RUNX1T1 SBDS SDHB SDHC SETD2 SGK1 SLIT2 SMAD2 SMAD4 SMARCA4 SMO SNCAIP SOX17 SOX9 SPOP SPTA1 SUZ12 TAF1 TET1 TET2 TGFBR2 TLR4 TLR8 TNFAIP3 TP53 TP53BP1 TSC1 TSC2 TSHR WAS XPO1 ZNF217 ZNF703
Column: ccr-22-2538_supplementary_tables_s1-s15_suppts1-ts15.xlsx-ST10-Unnamed_1

Genes (23): ALK APC ATM BRAF BRCA1 BRCA2 CDH1 EGFR EZH2 FGFR2 HRAS KIT KRAS MET MYC PDGFRA PIK3CA POLD1 POLE RAF1 RET ROS1 TP53
Column: ccr-22-2538_supplementary_tables_s1-s15_suppts1-ts15.xlsx-ST12-Unnamed_2

Genes (13): APC ATM BRAF BRCA1 BRCA2 CDH1 MET PDGFRA POLD1 POLE RET ROS1 TP53
Column: ccr-22-2538_supplementary_tables_s1-s15_suppts1-ts15.xlsx-ST13-Unnamed_2

Genes (12): AXL BRCA1 BRCA2 CCND1 CCND2 CCND3 EGFR ERBB2 FGFR1 FGFR4 MET MYC
Column: ccr-22-2538_supplementary_tables_s1-s15_suppts1-ts15.xlsx-ST14-Unnamed_1

Genes (5): CCND1 CD274 EGFR ERBB2 MYC
Column: ccr-22-2538_supplementary_tables_s1-s15_suppts1-ts15.xlsx-ST15-Unnamed_2

Paper: PMC9975664
